Paper: PMC9524345
Source: Rummagene, which extracts columns of genes from supplementary tables. Genes are given as human symbols even where the study used another organism, and not in the table's order.

Column: 41598_2022_Article_20818.nxml--Unnamed_0
Caption: significantly higher during MCO versus high flux treatment (10.5 ± 5.9 vs. 5.1 ± **3**)  Extended endpoint analysis—single session and long-term comparison of MCO versus high flux0 hMCP-1YKL-40IL-8IP-10TNFαIL-6IL-12EotaxinRANTESIL-10MIGIL-4IL-13IL-1βKt/V *
Genes (9): CCL2 CCL5 CHI3L1 CXCL10 CXCL9 IL10 IL13 IL4 IL6
